Paper: PMC11189768
Gene lists read by software from the paper's tables and supplementary files (Rummagene). Names were converted to human gene symbols, whatever the organism studied; row order is not kept.

Column: CTM2-14-e1740-s001.docx-1-Gene_name; CTM2-14-e1740-s001.docx-1-Ensembl_ID
Genes (45): ALDH4A1, ASIC2, CACNG4, CLEC16A, DNAAF5, DPH7, DRGX, DSCAML1, EPHB2, F12, FBXL18, GALNT8, GOLM1, GRK6, HMGN5, IRS1, KBTBD12, KCNQ1, KIF13A, LRFN4, MAD1L1, MARK2, MGLL, MGRN1, MRPL41, NEDD9, NFIA, NUCB2, PC, PFN3, PNPLA7, PRAMEF19, PRDM16, PRPF6, SEPTIN9, SKI, SLC22A23, SMAD3, SNX29, SSBP3, ST3GAL6, TULP4, ZNF282, ZNF551, ZNF671
